Paper: PMC9739701
Source: Rummagene, which extracts columns of genes from supplementary tables. Genes are given as human symbols even where the study used another organism, and not in the table's order.

Column: ijms-23-15280.pdf-1-Gene
Genes (7): C4B C4A LAMA5 LTBP4 LMX1B IGF2 NOTCH3

Column: ijms-23-15280.pdf-2-Unnamed_1
Genes (23): SH3GL2 KCNC3 C4A BRSK2 EIF4EBP3 LAMA5 ATRNL1 LMX1B LTBP4 CTXND1 CCN3 NOTCH3 NCOR2 CHGB SPOCK1 IGF2 KCNT1 NECTIN1 GADD45G ITGA11 ST8SIA5 SLC35F2 C4B

Column: ijms-23-15280.pdf-2-Unnamed_5
Genes (20): ADAMTS5 CCDC80 NACA GPC6 APOA1 NR1D1 SLC6A9 MYH11 GRAMD1C PTK7 SLC26A4 APOD MRC2 DPT NDUFA13 MN1 PSD4 BGN CATSPERT PTGIR
